Paper: PMC3750057
Source: Rummagene, which extracts columns of genes from supplementary tables. Genes are given as human symbols even where the study used another organism, and not in the table's order.

Column: NIHMS460254-supplement-1.docx-0-Gene; nihms460254.nxml--Unnamed_1; nihms460254.nxml--Gene
Caption: was accounted for by the first two principal components, which agreed with self-reported ethnicity (**Supplemental Figure 1**)
Genes (7): BDNF FTO MC4R MTIF3 SH2B1 TFAP2B TNNI3K
